Paper: PMC9106599
Gene lists read by software from the paper's tables and supplementary files (Rummagene). Names were converted to human gene symbols, whatever the organism studied; row order is not kept.

Column: 394_2021_Article_2768.nxml--Gene
Caption: were 95 ℃ for 5 min, followed by 40 cycles of 95 ℃ for **1**  Primer sequences used in RT-PCR assaysANPBNPβ-MHCCol ICol IIITGF-β1CTGFcaspase-1NLRP3GAPDH
Genes (6): CASP1, CCN2, GAPDH, NLRP3, NPPA, NPPB
